Paper: PMC11489900
Gene lists read by software from the paper's tables and supplementary files (Rummagene). Names were converted to human gene symbols, whatever the organism studied; row order is not kept.

Column: sj-xlsx-7-onc-10.1177_11795549241285238.xlsx-Sheet1-Supplementary_Table_1_Targeted_regions_of_the_targeted_panel
Genes (20): ALK BRAF DDR2 EGFR ERBB2 FGFR1 JAK2 KRAS MAP2K1 MET NRAS NTRK1 NTRK2 NTRK3 PIK3CA POLE RET ROS1 STK11 TP53
